Paper: PMC8079361 (part 1 of 4)
Source: Rummagene, which extracts columns of genes from supplementary tables. Genes are given as human symbols even where the study used another organism, and not in the table's order.

Column: 42003_2021_2024_MOESM5_ESM.xlsx-Supplementary_Data_1-Supplementary_Data_2_Target_sequence_selection
Caption: in the lymph nodes. To enrich cancer-specific gene fusions and isoforms, a panel of **2**  Supplementary Data 2
Genes (926): CTNNA2, FOXP1, CAMSAP2, TNC, PTGES3, ELK4, HERPUD2, LAMA3, PIK3CB, GET1, ELF3, GLIS3, CDC42EP4, CIITA, DDX5, SLC34A2, ZEB1, CALD1, MAP3K1, TET2, KMT2E, NT5C2, XPA, CKAP5, COMMD10, CCDC127, IFT80, TRIP12, POU2AF1, BIRC3, NFASC, TRMT11, PI4KA, CTTN, HMGA2, PCYT1A, ST7, SASH1, B4GALT1, REV3L, RETREG1, EYA3, HIRA, TFR2, STK11, NAP1L4, MAST2, WDFY2, ARHGEF10L, EGFR, SYT7, ACACB, SF3B3, LTF, POT1, LPP, ZNF236, ZNF189, GALNT18, ATP10D, MYH9, AKAP13, FANCC, IQCH, DOCK7, TAX1BP1, DCUN1D4, SYK, TTC13, TRIM27, LARP4B, NF2, MEX3D, NRAS, ARHGEF12, CEP85L, FKBP15, TENT4A, CASC3, WRN, MLLT10, SDHB, STAT5B, MED15, ASH2L, RNF213, CTNND1, URI1, ARHGEF10, CCND3, SH3PXD2A, FLCN, MGAT4A, CBL, XXYLT1, POLR1A, LMBRD2, CACNA1D, RET, ARHGDIA, ENO1, KLK2, GTF2H3, AKT1, MUC4, RNASE10, CARS1, VPS52, UNK, LRIG3, CIC, SPSB1, APC, ARNT, SLC25A14, TFEB, SMYD3, MCTP1, SLC20A2, HIF1A, MET, UBTF, CDK6, MAP2K2, ALDOA, CCT4, GRIN2A, CDC73, PRKCA, DMTF1, CDH18, LARS2, KRT19, CYP2C18, ZCCHC8, LTBP1, DHX15, CTNNB1, GPX3, SH2B3, RIMS2, REV1, TULP4, KDM4B, CHST11, PACSIN2, SND1, BCL3, IKZF1, PPP4R3B, STK24, LAMA5, ASXL2, EIF4G3, USP8, TRAPPC2, SFPQ, PDGFB, SPRING1, NBAS, STX17, MPPED2, SEC16A, AGPAT3, MAML2, LYN, GNAS, PTPRT, UNC45A, BLM, PXN, BIRC6, LBP, RPL22, CCNY, USP22, TSC1, TTC27, MRTFA, EPS15, AGRN, PCMTD1, NCOR2, TMEM87B, ADAM15, CEP70, KRAS, OXR1, ERCC3, UACA, EXOSC10, AARSD1, CATSPERB, ADAMTS16, ACVR1, LRP12, HLA-B, PPP1R13B, CPSF6, FOXO3, RAB3IL1, NBEA, ADD1, D2HGDH, ZNF496, GRIA1, COL16A1, GNAQ, BCORL1, MAP2K4, SDHAF2, CTNND2, IGF2, FGFR1, PTPRZ1, SBF2, CRADD, LUC7L, CFAP20DC, FCHSD2, SNX30, HLTF, KDM6A, SYNE1, FXR2, UBAC1, USP13, TSFM, TTC28, STAT3, SLAMF1, PTPRD, NFE2L2, EYS, MTF2, RBPMS, WDR59, DDR2, GMCL1, CDH1, AKAP9, SPOCK1, SOX6, CNN3, YWHAE, PRDM16, PRORP, BSPRY, EIF3H, MTHFS, CAMTA1, TRRAP, MVP, RSU1, ATM, ITM2B, JAK1, BUB1B, ZC3HAV1, LATS1, NTRK3, ADGRV1, VPS18, AMBRA1, VCF1, EDEM2, HMGA1, MYRIP, AGK, MACF1, VHL, TUBD1, RBM10, FDFT1, EPHB2, CCSER1, SMAD2, MAPK10, MSI2, GNA11, UTRN, PRDM1, NRG1, PARD3, TMBIM6, ZMYND11, LUC7L2, S100A6, EXT2, SPEN, DCAF10, AFF3, SRPK2, RB1, AGAP1, ZFHX3, HYCC1, COQ10A, PHF21A, DTL, FANCD2, SPIDR, EPAS1, MKRN1, MNAT1, CDH11, TTYH3, TMPRSS2, LRMDA, ELL, SKI, PXDNL, CDH17, EMC3, IKBKB, CD74, BPTF, MED1, CHMP1A, ZMPSTE24, TPRA1, ABL1, CCDC7, HHIPL1, WNK2, CARD11, NOTCH2, NUCLEOLIN, CD274, TMEM9B, BCL11B, RYR3, MLF1, CHEK2, XPC, FHIT, MYB, MAMSTR, PHACTR2, CBLC, MALT1, HARBI1, NCOA4, ERBB3, IL27RA, PTEN, ARL8B, KRT14, FGFR2, PDGFRA, TACC2, CELF1, BAG4, AFF4, ALG14, CTSB, MTAP, ZNF709, C2CD2L, STK35, TFG, NSD2, ACLY, SLC45A2, NBN, HIBCH, ABCB8, ZMYND8, TSC2, YEATS4, DDX10, FUBP1, FGF12, PREP, YAP1, CPM, PALS1, NUP214, GOLIM4, NCKAP5, NUMB, SMAD4, IGF2BP2, ATF6, CDK5RAP3, PPP2R1A, PHACTR1, PDCD7, KATNA1, THRA, AKT2, MKRN2, PBX1, EML4, RAF1, PLPP1, VGF, KDM2A, SNAI1, CREB3L2, CASP8, HSD17B12, B2M, MAP4, LCN2, NFATC2, SMAD3, SHB, ERGIC1, ALK, MSL2, USP34, CCNC, ZBTB38, CBLB, CHLSN, BGN, PPP6C, RNF217, ICE1, DDIT3, APOA2, BCL10, MCFD2, UBE2D2, THBS1, ROBO2, ZDHHC14, RAP1GDS1, PTPN6, CAPZA2, HNF1B, DNAH1, TPST2, FEN1, ARID2, TNRC6B, ITGB6, AS3MT, VAV2, MYH14, ATL2, NKX2-1, PIK3R1, SETDB1, ZDHHC6, SPAG9, EZH2, NF1, PTPRK, NCOA2, CLEC16A, ARHGEF1, AFAP1, B4GALT5, CWC25, ERBB2, KAT2A, FARSA, PKM, FBXW7, VSIG1, PHACTR4, FAM114A2, AFDN, BAZ1A, FAM193A, RHOA, VIRMA, AP2M1, MTOR, CNBP, CEP170, BCL2L11, RAD17, MYO6, AXIN2, CALR, PTPRG, SLC12A7, NLK, MRPS23, BCL11A, DDX6, NSD1, PRR11, SLC25A44, TEC, GPC6, CTCF, FAT1, CCNH, SPOP, CBFB, ZNF91, UBA3, ETV4, TBL1XR1, IPO7, ACSL3, SF3B1, DIP2C, EXT1, IRF2BP2, AHCYL2, CBFA2T3, TANGO6, PTPN11, TGFBR2, USP53, AXIN1, ALB, FGFR3, FKBP8, GRB7, JAK2, BRD9, NFKBIE, APOE, TRIM24, NTHL1, APLP2, CRTC1, NOS1AP, PPP4R3A, NCOA6, REL, STRN, WBP1L, FGGY, HEYL, GNG12, NOTCH3, ITPR2, APIP, BRIP1, AMOTL1, PML, CTDSPL, CHGB, FBXO11, ACP3, GLI3, ANKRD11, CABIN1, RUNX2, WSCD1, GAB2, TOP3A, SPAG7, KDM5A, ZNF461, RPL18, MARK2, NUP210, NXN, SFN, NOTCH1, NDRG1, DNAJC3, IGF2R, BCL9L, TAOK1, POLR3H, POLG, NOL11, SPINDOC, ETV6, PAX8, DGKH, UNC13B, H3-3B, ZMAT3, MAPKAPK3, BRAF, CUX1, UPF1, MYO1D, PGD, RBM47, DLG5, EWSR1, MACROH2A1, PMEPA1, FRAS1, TMEM135, P4HB, SCN8A, SRGAP3, CNTNAP2, ACVR2A, PPM1H, PDE4D, LDHB, ARHGAP5, CPT1A, CHD7, TTC7B, TXNL1, DTNA, MRPL35, FBXL20, AHI1, ACOT9, PDGFRB, KCNQ5, SHC2, DVL2, TRAF7, WASF2, AGBL4, TMEM161B, UGGT2, PRCC, FOXO1, DYRK1A, MEN1, MRTFB, UPF3A, ETV5, GPC4, RFWD3, KMT2A, PSIP1, ERG, NSD3, KIT, ABL2, GLB1, DHCR24, POLB, RUNX1, BORCS7, DOCK1, MINPP1, IQGAP1, MECOM, SBNO2, PRKAR1A, MOB3A, GBF1, KDM4A, CCDC6, TPM1, POLR2B, NTM, TNFAIP3, ATRN, ABI1, ERCC2, ZNRF3, AFF1, RACK1, PER1, SNX29, STAG1, MDM2, HOOK3, MPP2, DHX8, KMT2C, ATR, ZFP91, GOLGA4, SLC2A13, ZNF331, ARRB1, LRRC1, SETD2, CXCR4, COL3A1, LDLR, SLC39A3, ERC1, GNL3, MGMT, TNS4, LRRC59, PDHX, STX5, MTMR2, BRD4, RARA, GOLPH3L, UCK2, SARNP, CREBBP, AAGAB, NEBL, CLTC, SMURF1, RCOR1, TPX2, PGAP3, SOS1, RPS6, ARID1A, PAX5, BAX, P3H2, NCALD, ACTB, TPT1, GAS6, TCF20, CLNK, RPS6KA3, KDM7A, FANCA, CD44, NSMCE2, CLPTM1, EZR, NDUFA10, ATP11A, VIM, SLC45A3, HNRNPH1, POLE, EEF2, KIAA1549, MSH2, ATF1, KCTD15, BLTP1, SSBP2, ZC3H18, TNRC18, SMARCB1, GAS2L3, CFB, TRHDE, STRBP, PCDHGC3, ESR1, NRP1, VCL, SUZ12, RASA2, OCIAD1, PPARG, DLG3, STAG2, ABHD6, NTRK1, CHD2, TFE3, USP4, SLC1A5, PICALM, KIF5B, CHD4, DDX23, CREB1, SLC22A23, C8orf34, SMARCA4, TP63, DNAAF11, BCR, PBRM1, VPS53, MRPL48, ATP1A1, LNPEP, XPO1, PDCD6, RABEP1, MRNIP, LYZ, VPS13B, USP9X, ACTG1, RIOK1, S100A2, GATA3, RCC1, RUNX1T1, MOB1A, TANC2, CSMD3, BMPR1A, TAF8, SMO, ETNK1, HTATSF1, MAP1S, THAP7, CYLD, QKI, CSTPP1, LRP1B, BCOR, DICER1, BARD1, TOPBP1, GAS7, BCL9, DNMT3A, TRIM33, ZNF292, KDM5C, TEAD1, SLC25A32, TAF15, CDKN2A, CDC27, MADD, CDK12, NMD3, WWTR1, PEX1, SH3GL1, MAN2A1, SEC23B, MSMB, DNM2, RAB3GAP1, FAS, PDE12, TCF7L2, DEK, SETBP1, GAPDH, ARID1B, HERC4, ZFR, RYBP, ATAD2, GATAD2B, ZDHHC20, TRAP1, DTNB, ASXL1, TRIO, PRR12, PTPN13, ACTN4, NHSL1, KLF5, MAP2K1, SERPINA1, BICC1, DGCR8, FAM168A, GMDS, ETV1, TAF4, WLS, BCL2L12, GPR35, THOC1, UBR5, TET1, MAP3K13, TRPM4, TNFRSF14, PMS2, TJP2, NUP98, NFKB2, ZNF253, OLFM2, EPB41L2, RCAN1, TPM3, RNF43, IL6ST, CLASP1, MANBAL, SUFU, RRBP1, MITF, TRAK1, SQSTM1, EIF2AK1, GTF2IRD1, CLCF1, TCF3, BAP1, TP53, SS18, APPBP2, ITPKC, SMARCE1, COG6, HGD, HNRNPA2B1, TNFRSF1A, NDUFB9, MTMR12, NAB2, FUS, BPHL, FZR1, DSTYK, RANBP2, LIMCH1, GRK3, AR, AKT3, EP300, LATS2, DDX52, DLK1, TMEM65, KNL1, ATG7, MAX, KIF26B, BRCA1, PPFIA1, RPTOR, CCAR1, NCOR1, DGCR2, MAPK1, PLCG1, CLCN6, ATRX, CUL3, PPM1D, VEGFA, ST6GALNAC2, PTCH1, PABPC1

Column: 42003_2021_2024_MOESM5_ESM.xlsx-Supplementary_Data_1-Unnamed_1
Caption: in the lymph nodes. To enrich cancer-specific gene fusions and isoforms, a panel of **2**  Supplementary Data 2
Genes (1555): CDK14, TENM4, AHDC1, STMN2, RPL30, SLC25A17, PHACTR3, ARMC8, DHDDS, OR13A1, PARN, XYLT2, KLK3, WDR24, DENND1A, HOXB3, CAV1, DDR2, MYO9B, ERP44, KLHL26, ATG7, HARBI1, PATJ, PUS7, FANCA, RAD17, HSD11B2, MET, LARP7, AP3D1, RELB, ZNF674, CR1L, TAFA4, GRIP1, PHEX, STAC2, ASTN2, SRGAP2, GALNT14, TBL1X, TCAP, CBLC, QRSL1, DNAAF4, NLRP4, COPG2, SLC44A5, TNNT1, ZNF358, DNAH1, RFX1, MMP19, DNAJB14, ADGB, DAP, LPP, CCDC7, SPINK8, CRACDL, CCR7, ARL4D, PRC1, SESN2, NR2C1, LAMP3, PEX5L, OFD1, PLEKHF1, SLC44A2, RAD21, ANGPTL4, SYT1, MYH1, ENY2, EFCAB5, XKR7, AFG1L, DMD, ATP2B3, BRCA1, GID4, OXR1, LYRM9, DIAPH3, COP1, ACSF3, DGCR2, UQCC1, ANKRD55, BRIP1, SPATA21, HORMAD1, GRIN2A, PPP2R2C, GRAP2, IRF2, PPARG, RUFY1, RET, SUMO1, LYZ, INPP5K, CLMN, FBXW12, PRRG2, VPS52, MTMR14, LTBP4, GNL3, HSF5, ST3GAL1, ZC2HC1A, TOP3B, CSMD3, COL24A1, TAC4, ROR2, DUSP26, PCM1, STAG1, PPP2R2A, GLI1, PFAS, FAM177A1, CCNA2, DSP, EPHX1, SLC43A2, STN1, MAD2L2, MID2, TPMT, TNK2, HELLS, CD63, LRRC1, ZNF880, DOCK6, IRS1, MGME1, BRD2, ARHGAP24, TRAK1, GRID1, FOXP1, PIP4K2C, TEAD2, EHMT2, NREP, MAML2, ARNT, EXT1, THSD4, PRR11, PLEKHG6, DTNB, IGSF3, SCGB1C1, ELL, ELF1, ABCB7, TACC1, TAFA5, ANPEP, CIITA, ATXN2, MYOZ2, PLPP4, NABP2, CORO2A, ERBB2, ZBTB7C, FOXO1, QTRT1, SMARCC1, DUSP16, CSN2, TPGS2, CCL16, VPS13B, CSTF3, SPINDOC, NIPBL, NINJ2, ESS2, AP3B1, CDK12, FOCAD, DVL2, CLIP1, BCORL1, HEPACAM2, AKT3, CDH1, SEC24A, PLEKHA2, DLGAP4, SARDH, PTPRT, HIP1, UNG, SMOC2, ABL1, CTNNA2, PURG, MYC, CD38, NUP210L, TTC28, ETV6, HTR2C, H6PD, ITLN1, CCNL2, RUNX1T1, LYST, SUZ12, CRTC1, SACK1F, CTRC, UGGT1, SCARB1, PSIP1, PGC, FBXO3, BRAF, BTG4, NISCH, PPP1CA, YPEL2, DECR1, SLC26A7, DHX40, PML, E2F4, RNLS, SNTG1, VPS8, UTS2B, TRIM4, UPF1, MLH1, TRIM24, SLCO6A1, NTRK3, DLL1, SLC35B1, DOCK8, SUOX, EEA1, RNF167, FMO4, WRAP53, CACNG2, WNT2, PTEN, DPYD, LTO1, FRYL, CRYBB2, AUH, CHD1L, SKIDA1, BNIP5, WIF1, DYNLT2B, RASSF8, IGSF11, DIRAS3, ARFGEF2, GNAS, BCL2A1, ALK, PDE7B, EGFR, RTL9, KLK11, CUX2, UNC93A, USP10, ACSBG1, RAB6A, PLXNA2, PFDN4, ULK4, MED1, CCNK, ENPP2, SMAD3, SNTB2, BTRC, SECISBP2, DYNC2H1, MICU2, SLC16A7, DEUP1, ELAVL3, SEMA4A, CA10, NCK1, SHC1, RBX1, NAE1, RAC2, DHRS3, ANK3, ATP9B, CCAR2, CCDC186, FGFR2, MAX, CES2, BCL11A, MMRN1, STK31, ARMH4, NOS2, SUFU, PTPRJ, NFIX, TXLNA, WDFY2, STK11, GLYR1, ERBB4, EZR, EIF3K, ATG10, VAV2, CABLES1, RHOG, WDR74, PROS1, HIC1, REDIC1, PPM1H, RCAN2, CNOT6, ALG14, CUL3, GP5, RIN1, SPATA12, CFLAR, OSBPL9, RO60, CD226, KCNN3, TRHDE, DHX37, ALB, CCDC178, PACRG, TMX2, TP53, TMEM41B, PYGB, AP2B1, TCEA3, PTPN13, PDE6H, NSD1, ARHGAP18, TC2N, TMEM207, TMIGD1, BICC1, DISC1, ESR2, C10orf90, CDH17, PRICKLE2, TMEM154, C9orf153, ARID1B, KCNIP4, GLIS2, POPDC3, AKAP9, CD74, TAF8, LIPC, UBE2U, LRRC23, PTPRK, MIPOL1, PSMA5, CLTC, APOLD1, PSAP, AIMP2, LAMC2, MAPK1, ATP13A3, RPS6KA3, RUNX1, EXOSC2, TCF3, EXT2, PASD1, SIX1, PRDM2, CADPS, LRIT1, PRDM16, PPWD1, MRPS31, SCEL, SLC26A11, LUC7L, ODF1, DDX27, TP63, ETV4, TP53BP1, SMG6, GSS, STAT5B, NEUROD2, YTHDF2, GLDC, MAP3K2, ABHD2, TMEM51, UQCRB, P2RX5, NELL2, LYL1, GRIA3, TBL1XR1, PAK4, PLAGL1, PDXK, PRKCD, RTKN2, DACT3, CNIH3, LYAR, DDX10, AMOTL1, BCKDHB, ESYT3, HOMER2, PRDM1, MORC3, CSNK1E, CACNA2D1, PIAS1, VRK1, RUNX2, MTERF3, SNW1, FUBP3, RERGL, CLEC9A, FOXA1, COPB2, HOPX, PGAP3, ZNF721, LCN10, EFHD2, HMGCLL1, COMT, CLEC2B, FGFR1, PPP4R1, PLN, CGNL1, UNC5D, TNFRSF1B, UQCC2, SFPQ, HIBADH, BCAR3, PPFIA2, HSPH1, UGT2B7, RPS6KA1, MRTFA, DYNC1I1, FBXO9, KIFC3, MAN1A2, SSX1, YIF1B, RFX4, SEMA5B, TMEM135, CREBBP, HSD11B1, CHD7, NUBP1, ATE1, MAPK8IP3, RBPMS, CACNA1G, CACNA1C, AP2A1, FAM193A, ZNF266, NRBP1, BCO2, ADAP1, PCYT1A, FBXO11, OAF, CD37, TGIF1, MRPS33, PLXNC1, FBXO28, MLLT10, R3HDM2, PRSS33, IKZF3, DNAJB4, CCDC18, NUP98, EML6, ASZ1, CDC42EP4, DDX31, AUTS2, CLPTM1L, UCKL1, QKI, FARP2, APOL4, ANOS1, COG4, PRMT9, CEL, CLCN3, RMDN2, DEFB123, AARSD1, CDH11, NT5C2, MLXIP, LMNA, CPLX1, EIF4E3, EXD2, NCOA3, NUBPL, FLNB, KIT, DDIT3, MYH11, MED13L, PALMD, KIF20B, SNU13, TFDP2, LRP1B, THSD7B, MYB, ITGAV, TPGS1, ANKRD10, PRKN, SLC22A16, SDHAF2, IGF2, MKNK2, EYA2, TASP1, PLEKHO1, ARHGAP25, MNDA, PRELP, SRRM2, FANCD2OS, MAP2K4, CDC16, ARHGEF7, KDM4B, PHLDB1, GRM8, SGSM1, ANXA4, KALRN, COL21A1, LHFPL3, ITGA2, POP7, ATR, AHCYL2, TCF7L2, USP40, XRRA1, DNAH17, PRDM12, ACSL1, EIF3D, CPM, LRRC34, RASIP1, ZNF821, ATP5MJ, EIF4EBP1, IPPK, BAAT, F5, ASPH, C19orf38, CASR, SIK3, NPFFR2, SUGCT, FBLN5, TBC1D17, SEMA4B, EP300, OSBPL5, COL9A2, ZC3H13, TAX1BP1, VANGL1, TRAF3, FAM20A, RPTOR, C10orf120, RHOD, SYNPO2, SYBU, MRPL42, LIPI, DLK1, COX4I2, FAR1, PCCB, ABHD17C, IGF2BP2, PRSS36, PDE11A, DDX21, CCDC88A, GPC5, PTP4A3, PSMD12, CLNK, RLN3, GOLT1B, FAF1, SLC38A10, YEATS2, BCAS4, CD40, AKT1, YPEL5, SMIM7, KLRC3, SH3GL1, CBARP, HRH1, NALF1, LEPROTL1, NKX2-1, TBX3, JADE3, OR4N2, PMEPA1, AKAP1, GXYLT2, KCNRG, GSDMB, SLC20A2, FETUB, SIM1, RHOA, TOB1, MATN3, TEDC2, SYNE1, CHD3, ADCY9, TSHZ3, REEP1, XKR9, MTAP, RND1, TAF15, FBLN2, APOB, DNAH9, F2, TTN, TFE3, C6orf89, ACTN1, NEMP2, NOLC1, UBA3, MTHFD1L, NFIB, ZNF521, AP1G2, TPRG1, SYK, SUCNR1, PRKCH, DNASE1, GATA4, DAG1, TMEM222, BBOX1, SLC30A6, FADD, CTNND1, SYNPR, ZNF695, FGR, PRKAR2B, EMC3, SASH1, FBLIM1, SLC38A5, DDB2, ADH6, CSMD1, COL5A3, FAM53A, IL20RA, SNX9, KDM6A, CSMD2, CATSPERT, SHFL, BRS3, GLI3, KYNU, TTLL1, SMCO1, PBRM1, IGFBPL1, ZGLP1, GAPVD1, STXBP6, FOXR1, TOX, CPSF6, RBM25, MGA, ILF3, ALKAL1, NXPE2, ADK, ZCCHC24, INTS14, SLC25A21, TEX2, FN1, MAGT1, C12orf56, TEX10, IFNAR1, EPHX2, DYM, GLT8D1, BTBD9, B4GALNT2, PTPRN2, RIMS2, SPTBN4, MERTK, USP42, ARHGAP1, ETV1, C1orf87, TFG, CUX1, DGKI, PAPOLA, SHANK2, GPC3, GRM7, AOAH, P3H3, ARHGAP26, BIRC6, PHC3, RNF216, CD79B, ATF1, ESR1, SDK2, KIF22, RSRC1, LUZP1, SUPT3H, FRMD4B, AMMECR1, RTL5, PLAAT1, C8orf34, REEP2, NTRK1, NFYC, NUP107, TSPAN18, UTP18, AIG1, SMAD6, LIPJ, EFHC2, SPDEF, CCDC170, EIF4A2, UBR5, CDK6, CAMK4, LYPD4, SLAMF9, TIAM2, BUB1B, GRB10, CUBN, SLC39A11, STAT6, CDKL3, ECSIT, SAMD4A, ATAD5, GJC3, NLRP11, MAML3, TLE5, PTH2R, MCHR1, GBF1, C1orf159, ARL5C, CIDEA, NPAS2, BMP5, MED4, TMPRSS2, HSPD1, TM4SF4, ATG4D, WRN, PLEKHA5, PRKCZ, RIPK2, IDO1, INPP5D, PXDC1, MGMT, S100A4, ABCC11, CASKIN1, MCF2L2, CENPP, PRODH, SGSM3, AOPEP, FAM117A, CNTN5, FIP1L1, FRMD5, OLR1, MINPP1, NEGR1, SLC3A1, LAMA4, DAB1, ANKMY1, CA7, XPC, CGN, TMEM176B, CARM1, FBLN1, LPAR4, CLSTN2, SENP8, IKBKB, SRFBP1, CAMSAP3, IQSEC3, CLDN7, KIAA1958, MSI2, RBMS1, WT1, THRB, GSTCD, FUNDC1, PTPN6, PCTP, STAT3, SAMD5, DDX4, NFATC1, CRB3, XPNPEP3, NARS2, FLT3LG, ATF7, FGF18, NASP, NPM1, KHDRBS3, EIF2AK2, ZNF438, PVALB, NDUFB7, ATP1B4, SCD5, BPI, SSU72, C7, IKZF1, KCNAB1, RABEP1, RGS7, NCOR2, NUP37, CIP2A, ZNF350, ARHGEF9, PLEKHH1, DOK5, WWTR1, RHOU, DPM1, SENP6, RANBP17, PTPRB, TSNARE1, CLCN7, LTBP1, TRAPPC4, ADSS2, ETV5, NCALD, HSP90AA1, NCOA4, FHIT, PICALM, ATF6, RAD54B, SEC13, EYS, HCFC2, OC90, FXN, RARRES1, POU2F3, ADAM33, VWA3B, RARA, SLC27A6, MAD1L1, TDRKH, TXN2, SPIRE2, ZNF774, RSPO3, DAND5, GTF3C2, TRERF1, IFITM2, TMEM218, CWH43, PGAP6, PLXDC1, MORN3, MVP, ANK1, FBXL20, ZNRF3, KIF3C, TMEM243, ERBB3, SLC29A1, CXCR5, CCDC6, UBR3, ALX4, ABCC4, KIF25, LAPTM4B, RAF1, GRB7, TMEM126B, REG3G, E2F5, IMMP2L, CCDC57, ESRRG, CDH3, CCND3, ERG, STT3B, COPS3, CUL1, NLRP1, ZNFX1, CAMTA2, TNNT2, P4HA2, ANKS1A, ST6GAL1, TMEM9B, APOA2, TET1, KCNH2, ELK3, AFDN, SPATS1, ARL15, FKBP8, ZNF304, BLTP3B, DNAH11, CRLF1, TPX2, CARD11, MICAL1, BCR, ZBTB38, ARHGAP6, BRD3, SPACA3, PKP4, TSPAN7, ROCK1, APOO, TNFSF10, DEFB118, COL16A1, SPTLC1, CHMP1A, P2RY13, HEATR1, CACNA2D4, ALDH1L1, LRBA, DTX1, DOCK3, RALYL, NFE2L2, CDKL4, TM9SF4, BNC2, PIBF1, LRRC52, GCGR, CCRL2, RSRC2, GUCA1B, YIPF4, SLC7A14, PIGL, LATS1, LIMCH1, TSPAN33, LDLRAD1, NOL4, PXDNL, ST18, DEXI, IL17RE, CISD3, EPS15L1, SAMD3, MUCL1, TERT, SERINC2, CAPZB, EML4, NOVA2, DIP2B, ANXA1, KCNJ4, RANBP3, CCDC77, VWA5A, SUPT16H, INSR, IL26, DPP9, SETD2, PLA2G1B, ZBTB16, CBLB, SLC16A14, DDX19B, LRMDA, RNF135, SAMD12, HECW2, NDUFS5, NCEH1, KMT2A, DBR1, VCL, WFIKKN2, RFX2, UBE2D1, CUEDC1, DDHD2, SPAST, SH3D19, TRMT61B, YAP1, RSF1, CACNA1D, MPL, PLA2G6, APBB2, FER, MTOR, SMCO3, SYPL2, SMYD3, ARAP1, TYK2, ADAMTSL2, MSL1, SFTPC, TACC3, SC5D, CA1, DNAJC11, NUTM1, HSD17B14, MECOM, S100A13, NOS3, TACC2, KIF9, MACROD2, SKAP1, PPARGC1B, SEMA3D, IFT140, PDHX, CEP164, PSD3, ROS1, BEND5, FOLR1, EYA4, MIPEP, CASP8, SNTG2, PTPRG, PSMB3, SOBP, YWHAE, NR2C2, NTRK2, SGPP2, AGK, COL26A1, NXPH1, TSHZ2, BMAL1, TCOF1, MYLK, PFKP, SERPINA1, CCDC148, ITGB5, TTC7A, HMGA2, GPD1L, LHFPL4, KCNN1, CAMTA1, LMNTD1, TP73, GDPD5, DOLPP1, ITPR2, THBS1, DNAJC7, KIAA0753, PIP4K2B, SERPIND1, NEK4, AGTR1, NHERF4, HHLA2, DEPDC1B, NIBAN3, SPIDR, PRCC, HEMK1, USP8, CLDN10, GCSAML, CARD18, NTNG1, BAG1, GLT1D1, GOLIM4, PTPRD, PDRG1, CYP26A1, CRYBB1, ICAM2, MACF1, ENOPH1, DENND2A, SPSB2, EZH2, TTLL2, DNM2, WBP1L, SMAP2, MSMB, JAK2, CCM2L, GLOD4, SQSTM1, SRRM5, FBXO5, ECHDC1, TFB1M, SLC9D1, CHD2, RSU1, ANKS1B, TMEM117, MDM2, EHBP1L1, ATP23, BAZ1A, SPAG16, RAE1, MED15, AAGAB, CDC6, SPARCL1, ACADM, PLAT, GPHN, QNG1, EPB41L2, MBTD1, LETM2, SPAG17, GPATCH1, CEP76, GABRA3, NF1, PITPNA, RACK1, ALKBH3, HEG1, PPY, MAST3, LARP4B, BBX, EPYC, CPA2, CARD19, SVOPL, CANT1, CD1A, RIMOC1, IL17RA, ENPP4, GFOD2, DCAF7, SEC63, HNF1B, DCST1, SCAP, NOTCH2, PDS5B, PLXNB1, CRKL, GADD45GIP1, FAM168A, PTRH2, ARHGAP10, SLC26A9, ACVR2A, INPP4B, MYH14, HACD1, AMACR, RHBG, MAPK10, AXIN1, SNRNP70, TEKT1, JAK1, RILP, RNF43, UCHL1, VTI1A, ATP6V1H, CFB, DOCK1, CYGB, CLDN14, CPD, PREP, TMEM132D, NHERF1, GSTK1, KRT78, FSTL4, SGTA, STK38, NSUN2, CNTNAP2, TAF4, KRT222, ZC3H15, TMEM94, NPAS3, TXNRD1, TPH1, TNFRSF17, NR4A3, PTPRR, CRACR2A, LMAN2L, ILDR2, CDC42BPG, RASA2, ZNRF1, HCN1, NRP2, FAM133A, SLC29A3, SMARCA4, IQSEC1, ECE1, GARNL3, LSAMP, ITPR1, NACA, GMDS, SPSB4, KYAT1, TNRC6B, SLC26A4, COQ10B, USP32, ARHGAP45, CACNA2D3, ERLIN2, ACOT7, CD86, IQCE, INSC, BCL2, ADAM18, USP13, RABGGTA, FAM114A2, TMEM242, NICN1, AP3S1, GAB2, BAALC, TSPAN3, CACNB1, NUP85, THSD7A, C1orf226, INTS7, NRP1, PAX5, EPCAM, GCK, RCL1, SMNDC1, GNS, PXYLP1, TNS3, SLC16A1, KCNJ6, HADHA, SH3RF2, L3MBTL2, SND1, SLC4A4, SUSD3, PSMD9, TAF3, RNF115, MYH10, CLEC4M, BCAS3, PIK3CA, P3H2, EXOC4, HAUS8, TMEM40, HDAC5, PVR, DEMA1, VPS50, SHTN1, PITPNC1, ZMYM4, AGPS, AKR1C1, CHCT1, CARS1, SYN2, FHAD1, SLC1A6, RFTN2, PFKFB3, PARVA, RIMS4, LRRC7, FLT4, FASTKD3, STK39, SON, RPL5, AKAP8L, EIF2AK4, UTRN, BRD7, TRA2A, PAMR1, RBM6, ZNF462, GDPD4, C22orf31, EFCAB13, INTS9, DTX4, PAX8, ABR, CLTCL1, FYN, NCAM2, PADI4, QRICH1, CD46, GUCA1C, CHD4, HUWE1, SARNP, SRBD1, PCBP2, UTP14A, BLM, SORBS2, CYRIB, MRPL4, PLPBP, ASIC2, CLASP2, EXOSC9, WDCP, RNF31, LARP1, CCT5, C1orf21, PHTF2, PLEKHB2, ASXL2, NTAQ1, CA6, BRCA2, SLC15A1, ADAP2, ARFGAP2, SLC47A1, ZNF214, MVB12A, SIAE, CMAS, ANKFN1, ATG5, ANO2, PSMD3, POLR1A, FDX2, WWP2, DTD1, SEC11A, RAD51C, PLEKHM2, ACACA, DGKG, NDUFV1, FSTL3, BRD4, BAP1, L2HGDH, SLC38A9, PBX1, POLR1H, POLN, CDKN2A, PPP1R1B, DCUN1D1, BEST3, NOC4L, CTNNA3, ADCY8, ZMAT4, BMERB1, THAP3, NOTCH1, FMR1NB, AFF3, HINT3, GFPT1, SNX20, DNHD1, GRIK2, CAPZA2, EXOC6B, PSMD11, BCOR, CELA3A, PLAAT2, PKNOX2, PDE4A, GRM4, CCDC88B, ROBO2, KANK1, GOLPH3L, BDP1, HNRNPLL, CTNND2, ARFGEF1, NPY1R, PAICS, ANKMY2, NRG1, MDFI, APC2, CSDE1, TMEM182, PPFIA3, CFAP97, WDR70, ACTR3B, ASCC1, ADAMTSL3, ENTPD1, BFSP2, WAC, ANKIB1

Column: 42003_2021_2024_MOESM10_ESM.xlsx-Supplementary_Data_7-Unnamed_6
Caption: samples using LoopSeq that were cross-validated by standard short-read whole-exome sequencing (WES; Supplementary Data **7**)  Supplementary Data 7
Genes (1309): GOT2, KLK10, OXR1, CNPPD1, IQCK, HDLBP, CEP55, DTD1, NHERF4, PTGES3, SAMD3, DMKN, AIMP2, PYGB, CCNI2, SETD2, CR1, LDLR, LSM14A, BARD1, RNF216, RTF2, SOD3, MRPS7, NDUFV1, PCK1, SENP8, NDUFA10, PDCD7, CLIP1, PTTG1IP, NT5E, GJC3, PAMR1, MRPS23, TAF15, STXBP2, COPRS, CTSS, DDX52, GOLIM4, EXOSC2, SCEL, HDHD3, ALG14, RNF43, COQ10A, TYMP, FAM177A1, SLC25A26, ANXA4, SRGN, TRAF3, BCL2A1, PLAAT2, NQO2, PLEKHG6, GRB7, REPIN1, BSPRY, CPT1A, PRAP1, SUCLA2, PARL, SLC44A2, CHMP4A, DHDDS, RRP7A, LONP1, RPL34, IRF2BP2, ACTN4, KLK1, MINPP1, CYBA, CXCR4, SDHB, TMEM176B, CES2, TOPBP1, SEC63, SLC25A32, TCEA3, WDR24, CLN3, PDRG1, HLA-F, MERTK, LTBP1, MECOM, EWSR1, MYH11, SENP6, FAS, NFE2L2, ELL, PEX1, TINAG, CCT5, CTCF, ETV4, PDCD6, RNF181, LMO7, RNF135, PIGR, CCNC, MACROH2A1, S100A6, NUDT6, BRD4, RPN2, TMEM216, FBXO11, MAD1L1, ZNF880, GCDH, SCNN1A, MYB, DHRS4L2, PRKCD, CLCA1, EPHB2, PPP1R1B, RPL7, ZNF721, HEATR1, PTPN6, MTMR2, STARD3, IMMP2L, ZFR, ECH1, SLC29A3, GPATCH1, PTRH2, ACTB, NUP98, PSMB3, SUZ12, HES4, ATG7, IL10RB, DHX40, NIPSNAP3A, TRAPPC4, AKAP9, SIGIRR, BRD2, CMPK1, RPL13, UBXN11, POLB, CFLAR, ELMO3, RBM25, AARSD1, SULT1A1, CISD3, ACSL1, AMACR, ATR, SUOX, USE1, VASP, ACAT2, BCR, MTCH2, RIOK1, OAF, HAUS8, SF3B1, PPP1CA, CENPN, IFITM2, ECHS1, PATJ, ZC3HAV1, SP100, ANKLE2, HEXA, TBCC, NANS, CARS1, NRP1, KANK1, EXOSC9, S100A4, DAG1, APOL4, TMX2, TM2D3, FAT1, RPS17, VAV2, DDX5, LARS1, NCKAP5, USP8, PIAS1, LARP7, MLH1, HIF1A, NDUFS7, SYNE1, BUB1B, DDX23, HHLA2, BRD9, FSTL4, DPM1, UBTF, NT5C3B, MRPS33, NXPE2, CRADD, ZNF236, AXIN1, NUCLEOLIN, MRPS24, PEX16, TRIM33, CPSF6, APEX1, SNU13, SLC22A16, LGALS8, CDC73, TXN2, DEK, HTATIP2, SERPINF1, ARFGAP2, COMT, SDHAF3, ORM1, LRRC59, ENTPD6, DNAJB4, CYC1, DHX8, EPS15, MAP7, PSMD12, TNFSF10, PHACTR4, NOL11, SLC1A5, WLS, NARS2, SLC39A4, TRMT61B, NSMCE1, GLB1, PFDN4, DHRS4, SEC13, NF1, FAM114A2, RSRP1, FOCAD, KMT2E, MECR, FBLIM1, PABPC1, TUBD1, WNT2, TACC2, FOXRED2, YWHAE, PSMD11, ZYX, MAX, PCYT1A, CSDE1, PPP2R1A, BDP1, CEP170, IQGAP1, MVB12A, NOC4L, RPS12, CHPT1, CTSC, FN1, NCK1, RABEP1, ECHDC3, FANCC, IL20RA, FXYD5, HERPUD1, BIRC6, COP1, PERP, CASP8, INPP4B, AMZ2, MSLN, ACTG1, APOL1, CHD1L, CMAS, HINT3, NTHL1, CNPY3, DNASE1, PCMTD1, MSH2, XKR9, FDPS, RECQL4, INSR, VCF1, BRD7, RIPK2, MMAB, SRA1, AEBP1, INPP5K, SDC1, TMEM182, GNAS, PMS2, NPW, IGLL5, AP4M1, SSU72, BAG1, CYP2C9, INSL5, KCNRG, ASXL1, NCEH1, EPHX1, LGALS3, GOLGA4, CEP164, ENPP4, RABL6, DDX31, TSC1, CHST11, EIF3H, RPS3A, KIF20B, NAP1L4, RWDD3, DNAJA3, MS4A12, FAAH, POMGNT1, CUL1, TFG, TCOF1, SMYD3, IFI35, IL17RE, MYDGF, PDF, ZNF91, DSP, STK17A, SLC44A4, IRF2, TMEM160, WDR18, THAP7, DOCK6, XYLT2, HLA-DPA1, AP3B1, SPCS1, GPR35, EXD2, PRSS3, CHD7, KATNA1, MAF1, STN1, EHBP1L1, GDF15, PRDX5, NBN, EZR, IFIH1, DMAC2L, CAP1, POLR2J2, SDHAF2, ARHGAP25, PMF1, GLI4, BCL11A, URI1, MTHFD1L, NTAN1, OTULINL, POLR1H, PSAP, COQ4, CINP, NCOR1, FKBP8, ACOT7, LCA5L, PLCG1, CTSH, AGPS, PPIC, PI3, PTEN, BAZ1A, ETV6, CD46, RRM2, ZNF774, SKAP1, CLCN7, CALCOCO2, PSPH, PTPRK, PCCB, TM9SF4, PADI4, MRPL10, PDS5B, ARL8B, HSP90AB1, MRPL39, HERPUD2, DBNDD2, FUBP3, NSFL1C, CD74, MAGEF1, ITM2C, PRDM2, CNBP, NUBP2, MZT1, WDR55, HLA-A, TRA2A, ANXA13, ANO10, BRCA2, GGH, ZC3H15, MEN1, TSFM, SLC38A10, TNRC6B, ACD, TKT, ULK4, APOE, MKNK2, ITGB5, EFNA1, CAVIN3, HSPH1, SUCLG2, EZH2, CRIP1, TMEM177, PDCD4, PCBP2, CHD2, FANCD2, HEYL, RETNLB, CCDC7, CDH17, EHMT2, MLPH, VPS29, IPPK, DNAH6, INPP5D, DICER1, AOAH, NHSL1, MRPL48, CST3, NEBL, RARA, RSL1D1, HLA-B, GGT6, SAA1, CHCHD5, FBXO5, SEC23B, SMAD2, GSTO1, DHX37, COMMD5, FKBP15, DNAJC7, TNC, PIK3R1, PLXNA2, PEDS1, ERCC2, ETS2, ETV1, TSPO, RBX1, DTL, PCM1, ACAA1, CDA, SLC39A11, BAIAP2L2, COPB2, FRA10AC1, P2RY13, EP300, ZNF438, NDRG1, STAG1, OCIAD1, UNC93A, WDR62, TPX2, KIF25, TMEM259, CHMP1A, CUL3, UQCC3, MLXIP, ID3, ACLY, HLA-DQA1, SUMF2, ZNF695, CTSB, ERGIC1, CDC16, SMIM7, LGMN, PIH1D1, COL6A1, QRSL1, ZFP64, IL6ST, ATF1, EFEMP2, NSL1, HOPX, EFCAB5, ZFYVE27, RPF1, CCND3, FABP6, TNFRSF14, RARRES1, CWH43, WAC, KYNU, EXT2, GPR108, MAEA, AIP, STK31, SPIDR, SLC3A1, CKAP2, PARVB, DMTF1, CAMTA1, MYC, DDIT3, RNLS, PSMB1, ECHDC1, OAS1, GNPAT, FABP1, TP53BP1, PKM, RPL32, PTCH1, WDR33, TRPT1, AKR1C3, CEACAM7, ZG16, DCAF13, NOP53, RAB3GAP1, AP3S1, IFITM1, WBP1L, USP10, GSDMB, PBRM1, PSME2, ZGPAT, EIF2B4, NT5C2, PSMB7, UQCRFS1, BBX, LUC7L, ATF6, PRC1, SDR39U1, LAPTM4B, TTC27, LURAP1L, SACK1F, ROBO2, ANKRD11, MYH9, HNRNPLL, PIBF1, SNX29, MAP1S, LGALS9, NSD3, KDM5A, IFNAR1, CRELD1, RHOA, DSCC1, NUP54, AP3D1, PSMA5, CBL, RHBDL2, STOM, SORD, CCL15, NEK4, UACA, SVOPL, ZPR1, PBX1, TMEM218, DBI, MAML2, BRWD1, R3HCC1, NUDT22, AURKB, PSMF1, FRMD4B, CCDC186, RB1, SCAP, DPP7, ELAPOR1, TRIM31, FLII, ASAH1, BRCA1, DUS1L, DNAAF11, CD44, SMARCA4, RNF149, RIPK3, CEACAM6, EPCAM, LIMCH1, BTNL8, BAX, THEM4, TBC1D17, PGLS, COL3A1, TMBIM4, GFPT1, TMPRSS2, ZNF461, SMYD2, PXDC1, RAD17, ALDOA, ZNF253, LIPC, RAP1GDS1, PML, GADD45GIP1, CDC6, TXNDC11, RPL30, FEN1, TACC3, SH3RF2, PHTF2, TC2N, ETFB, MUC20, OSBPL9, HEPACAM2, RPS27A, CA9, CRELD2, AGAP1, LRRC23, CCT3, CIP2A, GSN, COG4, TPM1, CEP70, NASP, ENPP2, PPP2R2A, TGIF1, PDE12, TNFRSF1A, NDUFS2, NUP107, NLRP1, ZBTB48, CARS2, SFN, PTPRR, GCSH, TXNL1, ZDHHC12, FBXL6, LEFTY1, MRPS21, SORBS2, MKRN1, MIPEP, UBD, MANBAL, HSBP1L1, ZC3H13, FASTKD3, LYPLAL1, CCN2, AP2B1, ERBB3, QRICH1, REP15, CFAP97, SLC67A1, CBLB, KLK11, MBIP, ADRM1, SNRNP70, HNRNPH1, MYO6, HADH, CD177, PTGR1, MAP2K2, BCO2, UPF3A, RETREG1, RTKN2, SQSTM1, DPM2, SERPING1, PSMD13, TRAPPC5, IGFBP7, NFYC, COPG2, PLPP2, SAA2, UQCC1, SERPINB6, RSU1, RPLP2, SPAG7, DOCK1, STMN2, TJP2, SMPDL3A, RMDN1, OXA1L, GNL3, ATP9B, ADH1C, HAT1, CKMT1B, ZNG1E, GTF3C2, POLR2B, TRIM27, WRAP53, UCK2, HGD, PTPN11, CD86, TMEM40, WFS1, SEC11A, TFB1M, TMEM135, ERBB2, NUP85, CRACR2A, PSMG4, ENY2, RPAIN, ERC1, CCDC127, HOOK3, RPL5, NTAQ1, ITPR2, PRR15, EXOSC8, SMAP1, CBR4, STX17, GSPT1, GTF3A, SNX30, COMMD10, GRHPR, PLAUR, HSD17B14, XPC, TPM3, LARS2, COL9A3, SRP14, QPRT, YEATS4, EML4, ZNF443, IFT80, NFU1, LYAR, TSPAN3, LYZ, CCRL2, SON, PLIN3, FGGY, HIBADH, MSX2, PLBD1, PPARG, MYL6, JUP, ADAM15, CHID1, TMEM184A, PHGR1, TMEM9B, FABP3, TNFRSF17, NAXE, HIBCH, RPS23, DDOST, AIG1, HDHD5, CWC25, WDR1, ADH1B, RNASE4, MAP4, FUBP1, CCT4, CCDC77, CEL, SERINC2, RPP21, TAP1, SDHAF1, MED4, FBXO3, KNL1, ADAP1, SF3B3, CCPG1, NDUFB9, HSD17B2, CDX2, CHEK2, ERP44, PGAP3, RHOU, TPMT, PIGC, PXN, TRABD2A, PSMD9, L2HGDH, UQCRH, ALDH1L1, PACSIN2, ZEB1, SURF2, MRPL12, AZIN1, CCZ1, KRAS, COQ10B, AOC1, ETV5, IMMT, CDHR5, BCAS3, GUCA2A, ELF1, GAS2L3, PCTP, CCDC107, LETMD1, ZFYVE19, CIDEA, HLA-C, SOD2, POLR2E, PNPLA2, COL16A1, STK11, GSTO2, CAPN10, ACVR1, ATPAF1, MICU2, COMMD3, FAAP20, DMAC1, MGMT, NRG1, MGP, GMPPB, FUCA1, AKR7A3, SLC38A9, VRK1, CHEK1, HSP90AA1, MLF1, PREP, TMEM176A, KCNS3, TP53, MT1E, AS3MT, SC5D, RSF1, MRPL45, COPS3, TPT1, FBXO25, SRSF4, SMNDC1, MMP11, RASSF7, NISCH, BEST3, AP2M1, DPEP1, CENPF, SAMM50, CDK12, EPHX2, ANGPTL4, MT1M, ATE1, HABP4, CARD19, AAGAB, CAPN8, HACD1, KIFBP, WDR70, RACK1, BPHL, ACSF3, COG6, CERS2, TMEM126B, LDAF1, MMP19, RAD21, CPM, CDH11, PDLIM1, ANKRD61, ISCU, TMEM161A, SLC2A4RG, CHORDC1, ROCK1, CALML4, FOLR1, TBL1XR1, VIM, FABP2, PYY, APOBEC1, DOCK8, TSPAN8, MTIF3, KIAA0753, ARHGEF19, NDUFA6, EPB41L2, GSS, CD24, NUBP1, PSIP1, CTNNB1, AKAP13, FUCA2, SPAG16, MRPL9, DUSP5, AQP8, NSUN2, ATRAID, ELF3, PSMB4, EXOC4, IER3, P4HB, LTF, F5, BRAF, TCF19, CAPZB, SLC30A9, HLA-DQB1, WIPI1, SMARCE1, TFDP2, HEXB, STAP2, LAD1, GET1, GCAT, FUS, GFM1, NEMP2, HSPD1, GMDS, EPS8L3, S100A2, RRBP1, POLE4, INTS14, NQO1, ESS2, MTMR14, CUX1, GNG12, NCOA4, DUOXA2, MEP1A, TRMT11, SQOR, RAB6A, PPA2, POT1, RAD54B, NAE1, RPS15A, MRPL18, PRCC, STX5, LMBRD1, TMEM238, BDH2, CLDN7, DAP, TJP3, SLAMF1, HNRNPA2B1, NDUFS8, CREB3L2, TTC13, MDH2, YPEL5, RPS16, MUC13, IQCH, NPIPB4, AFDN, DNM2, VPS8, EIF3D, SBDS, EMC3, REV1, ZBTB38, RAE1, EIF3K, GRSF1, PDIA6, WRN, TET2, CLTC, MGME1, BMP4, NIPBL, LCN2, RAF1, HLA-DRB1, VIRMA, FIP1L1, KDM7A, CLMN, NAA60, RPL22, ARMC8, RPS6, ZNF214, UBR5, CASP7, SNW1, SPEN, PEMT, RFWD3, TUBG2, NGEF, SLAMF9, ASPSCR1, CAPZA2, CCSER1, PAICS, ACADM, MRPL52, VEGFA, ZNF350, ZBED11, ENO1, SRPK2, ACP1, SLC35B1, ATP23, PEX6, NPM1, FBLN1, HLA-DRA, FARSB, CDK11A, ISG15, NMI, CAV1, UBB, EXT1, ARHGAP18, HLA-DPB1, RPS3, CCAR1, STAT3, PARD3B, GPHN, CHGB, DPYD, TAX1BP1, DTNA, MRPL37, PPWD1, NPAS2, USP42, ANXA3, LAMC2, SFT2D1, CPNE1, SARNP, CA6, MINDY1, LLGL2, ARHGEF10L, ATG10, HADHA, ETFA, SPTLC1, SPOP, PRORP, RABGGTA, GDPD5, ARHGDIA, EEF2, CCNA2, LDHB, UNG, POU2F3, AXIN2, SUSD3, OSGIN2, BIRC5, HSD17B12, EXOSC5, BCL2L15, VPS53, RSRC2, PRSS2, COX4I1, ZDHHC20, MTAP, NRBP1, PARD3, P4HA2, S100A13, TMED9, KLRC3, ARID1B, CCNH, EIF3F, SERPINA1, FOXP1, NACA, GLOD4, ATF4, PDHX, EXOSC10, GSTP1, ADCK5, ALKBH3, BMPR1A, APIP, KRT19, ACTN1, ANPEP, DHX15, LRRC34, TMC4, FARSA, SLC29A1, PSMB9, TM4SF20, CCDC6, GLRX5, NDUFV2, CD52, PEX2, IGF2R, STING1, FCGBP, LAMP3, PARVA, GBP2, NOLC1, EIF2AK1, SLCO1B3, RPL21, TNS4, RBM47, CDK5RAP3, SLC16A1, ST13, YAE1, THAP4, NOC2L, MUC4, NSD2, TMA16, CAPG, IFI30, HLA-E, RPL4, POLR1D, RPS24, CFB, CA1, DDX10, ITLN1, GAPDH, LRBA, ICAM2, CYP2C18, PPFIA1, NCALD, ADK, ATP1A1, PLPP1, CDH1, CYP4F12, EGFR, CCDC170, FDFT1, NUP37, MARVELD3, CRLS1, FAM162A, MCFD2, NDUFS5, SFPQ, MRS2, BRD3, MET, RNASET2, SMARCB1, SPARCL1, B2M, CALD1, ATP6V1H, TRAP1, NDUFC2, SND1, FBLN2, POLR3H, MRPL4, RCL1, UQCRB, RNF217, LXN, KXD1, SCARB1
